Source: Rummagene, which extracts columns of genes from supplementary tables. Genes are given as human symbols even where the study used another organism, and not in the table's order.

Genes (23): MITF TERT MDM2 MYC BRAF RB1 SUFU CDK6 TSC1 GNAQ NF1 PLAG1 DICER1 KIF11 APC NF2 CTNNB1 TSC2 MSH2 SF3B1 BAP1 PTCH1 U2AF1
Column: bmjophth-2023-001565.nxml-Table_1-Ocular_tumour-associated_genes

Genes (6): PIK3CA ESR1 RET STK11 AKT1 MSH2
Column: bmjophth-2023-001565.nxml-Table_1-Breast_cancer-associated_genes

Genes (28): SLC25A5 MAPK1 FGF10 RB1 IRF1 MET PIK3CA ZNF521 KMT2D STK11 FBXW7 TERT KMT2C ARID1A ZFHX3 ABL1 CTNNB1 REV3L RELN GNAQ SMARCA4 BRAF PPP2R1A CTNND2 ARID2 MAP2K1 ZEB2 AKT1
Column: bmjophth-2023-001565.nxml-Table_1-Lung_cancer-associated_genes

Paper: PMC10897839
